Paper: PMC9279594
Gene lists read by software from the paper's tables and supplementary files (Rummagene). Names were converted to human gene symbols, whatever the organism studied; row order is not kept.

Column: JCMM-26-3977-s002.docx-0-Upregulated_genes
Caption: genes and 11 isoforms were up‐regulated in the last passages of the lifespan (Table **S1**)  Table S1  Click here for additional data file
Genes (31): DNAJB1, SELENOW, BBLN, IL18, CCNL2, PRSS23, CLU, VPS50, S100A9, TMBIM1, NFAT5, IFT20, BEX3, EMC2, PSCA, CDKN2B, DCAF8, NCSTN, FTH1, FXYD3, STAT2, SCD5, KIAA1191, GABARAPL2, SQSTM1, GLRX, ZNF431, IP6K2, NSFL1C, GSN, GRHPR

Column: JCMM-26-3977-s005.docx-0-Downregulated_genes
Caption: higher levels in the first passages, thus suggesting a potential down‐regulation with senescence (Table **S2**)  Table S2  Click here for additional data file
Genes (30): CEP192, TMEM107, H4C6, CTNNAL1, IFNGR2, H4C4, KIF20B, TOP2A, BNIP3, IFI16, NUCKS1, CKAP2, METTL15, WLS, TMPO, ATAD2, EIF4E3, H1-4, MRPS6, CENPF, TMEM123, PSIP1, CDK1, CSRP2, SMC4, RRM1, CA2, BTG3, MKNK2, H1-3
